Source: Rummagene, which extracts columns of genes from supplementary tables. Genes are given as human symbols even where the study used another organism, and not in the table's order.

Genes (5): HNF1B, INS, GCK, HNF1A, HNF4A
Column: mmc1.doc-7-MODY; mmc1.doc-7-Gene

Paper: PMC9270253
